Source: Rummagene, which extracts columns of genes from supplementary tables. Genes are given as human symbols even where the study used another organism, and not in the table's order.

Genes (5): C5, MID1, C4A, C3, C2
Column: prbm-16-841.nxml--Unnamed_0
Caption: Findings from correlation analyses of variables are shown in **Table 4**  Variable Correlation AnalysisResultsC1C2C3C4C5PPPOSJAOS

Paper: PMC10024886
